Paper: PMC8814001
Gene lists read by software from the paper's tables and supplementary files (Rummagene). Names were converted to human gene symbols, whatever the organism studied; row order is not kept.

Column: 41467_2022_28218_MOESM5_ESM.xlsx-Supplementary_data_2-Supplementary_data_2
Caption: In addition to the scRNAseq, we also performed bulk RNAseq of transduced CD19+ CRLF**2**  Supplementary Data 2
Genes (17): BAK1, CD36, CD38, CRLF2, CSF1, CXCL13, FAS, IL10RB, IL2RA, IL7, JUN, PIM1, SOCS1, SOCS3, STAT1, TLR2, TNFRSF1B

Column: 41467_2022_28218_MOESM5_ESM.xlsx-Supplementary_data_2-Unnamed_2
Caption: In addition to the scRNAseq, we also performed bulk RNAseq of transduced CD19+ CRLF**2**  Supplementary Data 2
Genes (40): ALDOA, BCAT1, BHLHE40, CACYBP, CALR, CANX, CDKN1A, CXCR4, ENO1, EPRS1, FADS2, FDXR, FKBP2, GAPDH, GLRX, GOT1, HSP90B1, HSPA5, HSPE1, IDI1, LDHA, MTHFD2, PDK1, PGK1, PPP1R15A, PRDX1, PSAT1, PSMD13, PSMD14, RPN1, SDF2L1, SERP1, SLC7A5, SSR1, TPI1, UNG, USO1, WARS1, XBP1, YKT6

Column: 41467_2022_28218_MOESM5_ESM.xlsx-Supplementary_data_2-Unnamed_3
Caption: In addition to the scRNAseq, we also performed bulk RNAseq of transduced CD19+ CRLF**2**  Supplementary Data 2
Genes (47): AEBP1, CACNB3, CAV1, CD19, CD27, CD69, CHST15, CITED2, CSGALNACT1, CTBP2, CXCR4, DEPP1, EIF2AK3, ELK3, GADD45G, GLRX, H3C10, H4C8, IGF2R, IGLL1, IL7R, ING1, IRF4, ISG20, JUN, LMF1, LRIG1, MME, MZB1, P4HA2, PKD2, POU2AF1, RAG1, RAG2, REXO2, SCN3A, SEMA6A, SMAD1, SOCS2, TCF3, TCL1B, UXS1, VDAC1, VPREB1, VSIG10, WFS1, WSB2

Column: 41467_2022_28218_MOESM5_ESM.xlsx-Supplementary_data_2-Unnamed_4
Caption: In addition to the scRNAseq, we also performed bulk RNAseq of transduced CD19+ CRLF**2**  Supplementary Data 2
Genes (20): CANX, CCT5, CNBP, COX5A, EPRS1, GOT2, HSPE1, LDHA, LSM2, PGK1, POLE3, PRDX4, PSMD14, PSMD8, PTGES3, SNRPA, SRM, STARD7, VDAC1, VDAC3

Column: 41467_2022_28218_MOESM5_ESM.xlsx-Supplementary_data_2-Unnamed_5
Caption: In addition to the scRNAseq, we also performed bulk RNAseq of transduced CD19+ CRLF**2**  Supplementary Data 2
Genes (29): BCL2L11, BHLHE40, CEBPB, CHST15, CXCR4, DEPP1, DNAJB9, GADD45A, GAS6, HSPA13, HSPA1A, IRF4, JUN, MCL1, MSMO1, MT1X, MX1, OAS1, PIM1, PIM2, PLSCR1, POU2AF1, PRDM1, PTP4A3, RGS16, SOCS1, SOCS3, STAT1, TMEM184B

Column: 41467_2022_28218_MOESM5_ESM.xlsx-Supplementary_data_2-Unnamed_6
Caption: In addition to the scRNAseq, we also performed bulk RNAseq of transduced CD19+ CRLF**2**  Supplementary Data 2
Genes (28): BCAP31, BCL2L1, BCL2L11, BCL2L2, BMF, CASP1, CASP3, CAV1, CCND2, CD38, CD69, CDKN1A, DAP, DNAJC3, FAS, FDXR, GADD45A, GCH1, H1-0, IFITM3, IGF2R, ISG20, JUN, MCL1, MGMT, PPP2R5B, PSEN1, TAP1

Column: 41467_2022_28218_MOESM5_ESM.xlsx-Supplementary_data_2-Unnamed_7
Caption: In addition to the scRNAseq, we also performed bulk RNAseq of transduced CD19+ CRLF**2**  Supplementary Data 2
Genes (32): BAIAP2, BAK1, CASP1, CCND2, CCND3, CD81, CDKN1A, CDKN2A, CDKN2B, EPHA2, FAS, FDXR, GADD45A, H2AJ, HINT1, JUN, NINJ1, PERP, PHLDA3, PLXNB2, PMM1, PPP1R15A, RGS16, SDC1, SEC61A1, SLC3A2, SOCS1, TAP1, TRIAP1, TSC22D1, VDR, ZNF365

Column: 41467_2022_28218_MOESM5_ESM.xlsx-Supplementary_data_2-Unnamed_8
Caption: In addition to the scRNAseq, we also performed bulk RNAseq of transduced CD19+ CRLF**2**  Supplementary Data 2
Genes (22): CALR, CEBPB, DNAJB9, DNAJC3, EIF2AK3, HERPUD1, HSP90B1, HSPA5, HYOU1, IFIT1, MTHFD2, PDIA6, PREB, PSAT1, SERP1, SLC7A5, SPCS1, SPCS3, SSR1, WFS1, XBP1, YIF1A

Column: 41467_2022_28218_MOESM9_ESM.xlsx-Figure_4c-Unnamed_2
Genes (619): ABHD15, ACAP1, ACSM3, ACTB, ACTG1, ACTN1, ADARB1, ADGRE5, ADGRG1, ADISSP, AFF3, AHSP, AIF1, AK1, AKR1B1, ALOX5, ALOX5AP, ALYREF, ANGPT2, ANXA2, ANXA6, AP1S2, APBB2, APOL6, APP, APRT, ARHGAP24, ARID5B, ARL6IP1, ARMH1, ARPP21, ARRB2, ASF1B, ASRGL1, ATP1A4, AURKB, B4GALT1, BACH2, BANK1, BASP1, BEST3, BIK, BIN1, BIRC5, BLCAP, BLK, BMI1, BMP3, BTG1, BUB1B, C12orf57, C12orf75, C1QTNF4, CALM1, CAMK2D, CARHSP1, CAV1, CBX1, CCDC112, CCDC191, CCDC34, CCDC69, CCDC81, CCL17, CCL2, CCNA2, CCNB1, CCNB2, CCND2, CD180, CD200, CD34, CD36, CD37, CD38, CD44, CD48, CD52, CD69, CD72, CD79B, CD81, CD82, CD9, CD99, CDC20, CDC25B, CDCA5, CDCA7, CDCA8, CDHR3, CDK1, CDK4, CDK6, CDKN2A, CDKN2C, CDKN3, CDT1, CENPA, CENPF, CENPM, CENPN, CENPU, CENPX, CEP68, CFAP251, CFAP73, CHD7, CHLSN, CHST12, CISD3, CISH, CITED2, CKLF, CKS1B, CKS2, CLEC14A, CLK1, CLMB, CMTM3, CMTM8, CNN2, CNR2, COMT, CORO1C, COX5A, CPNE2, CR2, CRADD, CRELD2, CSRP2, CST3, CXCR4, CXXC5, CYB561A3, CYBB, CYGB, CYSLTR1, CYTL1, DBI, DCAF12, DCTN4, DDIT4, DDX54, DEAF1, DECR1, DENND3, DEPP1, DIPK1C, DNAJA1, DNAJC9, DNASE1L3, DNASE2, DNTT, DTX1, DUSP1, DUSP26, DUSP6, E2F1, E2F5, EBF1, ECM1, EDEM1, EFNA1, EGFL7, EIF4A2, EIF4A3, ELK3, EMP3, ENAM, ENG, ENO1, ERG, ETS2, ETV6, F13A1, FABP5, FAIM, FAM241A, FAM43A, FBXW7, FCER1G, FCGRT, FCRL1, FCRL5, FCRLA, FEN1, FHIT, FHL1, FNBP1, FOLR2, FOS, FOSB, FRMD4B, FUT7, FYN, GADD45B, GAPDH, GAPT, GAS6, GBP4, GCSAM, GIMAP4, GINS2, GLIPR1, GLO1, GMNN, GNA15, GNAQ, GNG11, GNPTAB, GPM6B, GPR18, GPR183, GPX4, GRHPR, GRN, GSTK1, GSTP1, GTSE1, GUCY1A1, GZMB, H1-0, H1-2, H2AC25, H2AC6, H2AX, H2AZ1, H2AZ2, H2BC11, H2BC21, H2BC5, H3-3A, H4C3, H4C5, HACD1, HAUS1, HBA1, HBA2, HBB, HBD, HBG1, HBG2, HBM, HBZ, HCK, HCST, HDAC7, HDAC9, HDGF, HELLS, HERPUD1, HES6, HHEX, HLA-DPA1, HLA-DPB1, HLA-DQA1, HLA-DQB1, HLA-DQB2, HLA-DRB5, HMGB1, HMGB2, HMGB3, HMGN2, HMMR, HPCAL1, HPS4, HS3ST1, HSH2D, HSP90AA1, HSPA1B, HSPA8, HTR3A, HTRA3, ID1, ID3, IDH2, IER2, IFITM1, IFITM2, IFITM3, IGL, IGLL1, IGLL5, IL1B, IL2RA, IL7R, INKA1, INSR, IRAG1, IRAG2, IRF4, IRF7, IRF8, ISG20, ITGA4, ITGB3BP, ITPR1, JCHAIN, JPT1, JUN, JUNB, JUND, JUP, KCNA5, KCNK12, KCNMB1, KIF22, KLF2, KLF6, KPNA2, LAMP5, LARGE2, LBH, LCN6, LDHA, LDHB, LEF1, LGALS1, LHPP, LILRA2, LILRA4, LILRB1, LILRB2, LMNB1, LMO2, LPAR6, LSP1, LST1, LTA, LTB, LTF, LY6E, LYL1, LYN, LYSMD2, LYZ, MACROH2A1, MAD1L1, MAD2L1, MAD2L2, MAL, MAP1A, MARCKS, MATK, MBP, MCM3, MCM7, MCTP2, MDK, MDM2, MEF2C, MGAT4A, MGMT, MKI67, MLXIP, MME, MPEG1, MPO, MPP1, MS4A1, MS4A6A, MSL3, MT-ND1, MT-ND2, MT-ND3, MT-ND4L, MTPN, MTSS1, MX1, MYBL2, MYL12A, MYL4, MYLIP, MYO1C, MZT2A, MZT2B, NAP1L1, NAV1, NBEAL1, NCF1, NCF2, NCF4, NEGR1, NEIL1, NFIC, NHSL2, NIBAN3, NICOL1, NME1, NME4, NPDC1, NPTX1, NPY, NREP, NRN1, NSMCE1, NUCB2, NUCKS1, NUDT1, NUF2, NUSAP1, OAS1, OCIAD2, ODC1, ODF2L, OSR2, P2RX1, PAG1, PAICS, PARP14, PBXIP1, PCDH9, PCLAF, PCNA, PDLIM1, PDLIM2, PEBP1, PHF19, PHGDH, PIMREG, PKM, PLA2G2C, PLAC8, PLD4, PLEKHA2, PLEKHG4B, PLEKHO1, PLSCR1, POU2F2, POU4F1, PPIA, PPM1K, PPP1R14A, PPP1R15A, PPP1R18, PRDX1, PRMT1, PRSS2, PRSS57, PSAP, PSIP1, PSME2, PTGDS, PTP4A3, PTPN18, PTPN6, PTPN7, PTPRC, PTTG1, PXDN, RAB13, RAB34, RAD51AP1, RAG1, RAG2, RAN, RANBP1, RASD1, RBM3, RBM47, RCAN1, RCN2, REEP3, RETREG1, REXO2, RFTN1, RGS16, RGS2, RHOC, RILPL2, RNASE6, RNASET2, RNF130, RNF141, RNF157, RNF213, RNGTT, RPL17, RPL22, RPL22L1, RPL39L, RPS27, RPS4Y2, RPS6, RRM1, RRM2, RSBN1, RTRAF, RUBCNL, RUNX1, S100A1, S100A10, S100A11, S100A13, S100A16, S100A4, S100A6, S100A9, S100Z, SAC3D1, SAE1, SAMD9L, SELL, SEMA6A, SERINC2, SERINC5, SGCE, SGO1, SH3BP2, SH3BP5, SHFL, SIT1, SIVA1, SKAP2, SLBP, SLC16A9, SLC25A5, SLC27A3, SLC2A3, SLC2A5, SLC35E3, SLC37A3, SLC38A1, SMC2, SMC4, SMIM3, SNCA, SNRPA1, SNRPD1, SNX8, SOCS1, SOCS2, SOX4, SP110, SPATS2L, SPC25, SPIB, SRGN, SRM, SRRD, STIM2, STK32B, STMN1, STMN3, STX7, SUB1, SUPT3H, SUSD3, SYNGR1, TACC3, TAGLN2, TASL, TCEAL4, TCF4, TCL1B, TERF2, TFDP1, TFDP2, TGFB1, THEMIS2, TIFA, TIMP1, TK1, TLE1, TM9SF3, TMED6, TMEM106C, TMEM154, TMEM273, TMPO, TNFRSF17, TNFRSF1A, TNFRSF1B, TOP2A, TP53INP1, TPM3, TPX2, TRAF3IP2, TRAM1, TROAP, TSC22D3, TSC22D4, TSPAN5, TSPAN7, TUBA1A, TUBA1B, TUBA1C, TUBA4A, TUBB, TUBB4B, TUBB6, TXNIP, TYMS, TYROBP, UBA7, UBE2C, UBE2J1, UBE2S, UBE2T, UBE2W, UCP2, UGT3A2, UHRF1, UHRF2, VAMP5, VASP, VDAC1, VPS13B, VSIG10, VSIR, XBP1, YEATS4, ZCCHC7, ZEB2, ZFP36, ZMAT3, ZNF428, ZWINT

Column: 41467_2022_28218_MOESM6_ESM.xlsx-Supplementary_data_3-Gene_symbol
Caption: when compared to the BB control (Philadelphia gene set is provided in Supplementary Data **3**)  Supplementary Data 3
Genes (277): A2M, ABHD3, ABLIM1, ACKR3, ACTN1, ADCY7, ADGRE5, ADGRG1, AGPS, AHNAK, AHR, AMBRA1, ANGPT2, ANKRD11, ANXA4, ANXA5, APBB2, ARHGAP22, ARHGAP32, ARHGEF12, ARHGEF17, ARRB1, ASB13, ASXL2, ATP13A2, BAALC, BAHCC1, BASP1, BIRC7, BSPRY, BTBD18, BTG3, C1orf54, C8B, CA6, CALHM2, CASP1, CASP10, CASP8, CBX1, CCND2, CD27, CD34, CD59, CD69, CD99, CDC42EP3, CDKL1, CEACAM6, CHD5, CHN2, CISH, CLEC2B, CLIC5, CNOT4, COL6A3, CORO2A, CPVL, CR2, CRIP2, CRLF2, CRMP1, CSF2RB, CSGALNACT1, CTDSPL, CYP46A1, DBN1, DCHS1, DCTN4, DENND3, DMD, DOK4, DPEP1, DPYD, DSC3, DSG2, DUSP26, ECM1, EFNA1, EFNB2, EMP1, ENG, ENOSF1, ENPP2, EPAS1, EREG, FGF9, FJX1, FKBP1B, FOCAD, FYB1, FYN, FZD2, FZD6, GADD45A, GAS6, GATM, GBP1, GBP2, GIMAP4, GIMAP6, GLS, GLUL, GNAI1, GP5, GPRASP1, GRAMD1C, GSN, GTSE1, GYPC, HAP1, HBS1L, HDAC6, HDGFL3, HGSNAT, HMGB3, HOXC10, HPCAL1, IFIH1, IFITM1, IFITM2, IFITM3, IL15RA, IL18, IL27RA, IL2RA, ISYNA1, ITGA6, ITPR1, JCHAIN, KAZN, KCNA5, KCNJ16, KIF1B, KIF21B, KIF26B, LAMA3, LAMP5, LAT, LPAR6, LRRN2, LST1, LTBR, MACROH2A1, MAPKBP1, MDFIC, MFAP3, MME, MMP11, MMP28, MR1, MS4A1, MTCL1, MUC4, MXRA7, MYL9, MYO10, MYO1B, N4BP1, NCF2, NEK3, NIBAN1, NINL, NLGN4X, NMT2, NPDC1, NPR2, NPTX1, NR2F6, NRGN, NRP1, NT5E, NUDT11, OLFML2A, OR7A5, ORAI2, OSBPL10, OSBPL1A, OSBPL3, OTUD4, P2RY14, PALM, PCGF3, PCNX2, PDE9A, PDLIM7, PDXK, PEX13, PHYH, PIGV, PKIA, PLCB4, PLXNB1, PLXND1, PON2, PPM1F, PPM1H, PRKACB, PROM1, PRR5, PRRG1, PRX, PSTPIP2, PTPN14, PTPN22, PVRIG, QTGAL, RAD50, RAI14, RALGPS1, RAPGEF3, RASA3, RASGRP1, RBM47, RGS1, RIN3, RIOX2, RIPOR2, ROR1, RPL39L, RUFY3, S100A4, SEMA6A, SERHL2, SERPINB3, SERPINE1, SETBP1, SGCB, SH3BP5, SLC2A5, SLC48A1, SLC68A1, SMTN, SNX11, SOCS2, SOX11, SPARC, SPATS2L, ST6GALNAC4, STX12, STX3, SV2A, SV2B, TACC2, TBL1X, THBS1, THSD7A, TJP2, TMEM127, TMEM156, TMEM204, TMEM231, TMPRSS15, TMT1A, TNFRSF1B, TP53I11, TPD52, TTC28, TUBA4A, TUSC3, TXNIP, TYRO3, ULK2, UNC119, UPP1, USP49, VASH2, VLDLR, WASF1, WASHC3, XBP1, YES1, ZEB1, ZFHX3, ZFP36L1, ZMIZ2, ZNF711

Column: 41467_2022_28218_MOESM7_ESM.xlsx-Supplementary_data_4-Unnamed_1
Caption: groups of BCP-ALL leukemias (Patient database St. Jude’s group-GSE26281 https://www.ncbi.nlm.nih.gov/geo/query/acc.cgi). As seen in Fig. **4**  Supplementary Data 4
Genes (38): ADGRE5, AMBRA1, CA6, CALHM2, CASP1, CCND2, CD27, CD59, CD69, CISH, CLEC2B, CRLF2, DCTN4, DOK4, ENG, ENPP2, GADD45A, GAS6, GBP1, IFITM1, IFITM2, IL2RA, ITGA6, LST1, MDFIC, MME, MYO1B, NPTX1, PDXK, RAPGEF3, ROR1, SLC2A5, SLC48A1, SOCS2, ST6GALNAC4, TNFRSF1B, XBP1, ZNF711

Column: 41467_2022_28218_MOESM7_ESM.xlsx-Supplementary_data_4-Unnamed_2
Caption: groups of BCP-ALL leukemias (Patient database St. Jude’s group-GSE26281 https://www.ncbi.nlm.nih.gov/geo/query/acc.cgi). As seen in Fig. **4**  Supplementary Data 4
Genes (15): CD99, CISH, ECM1, GIMAP4, IFITM2, KCNA5, LST1, MME, NCF2, NPTX1, S100A4, SOCS2, SPATS2L, TUBA4A, XBP1

Column: 41467_2022_28218_MOESM7_ESM.xlsx-Supplementary_data_4-Unnamed_3
Caption: groups of BCP-ALL leukemias (Patient database St. Jude’s group-GSE26281 https://www.ncbi.nlm.nih.gov/geo/query/acc.cgi). As seen in Fig. **4**  Supplementary Data 4
Genes (34): ADGRE5, ADGRG1, ANGPT2, CCND2, CD34, CD99, CISH, CR2, DCTN4, DENND3, DUSP26, ECM1, EFNA1, ENG, FYN, GAS6, GIMAP4, IFITM1, IFITM2, IFITM3, IL2RA, KCNA5, LPAR6, LST1, MME, NCF2, RBM47, S100A4, SEMA6A, SH3BP5, SOCS2, SPATS2L, TNFRSF1B, XBP1

Column: 41467_2022_28218_MOESM4_ESM.xlsx-supplementary_data_1-Unnamed_1
Caption: In addition to the scRNAseq, we also performed bulk RNAseq of transduced CD**1**  Supplementary Data 1
Genes (216): ACTMAP, AFDN, AMBN, AMBRA1, AMN, ARF4, ARID3B, ATXN7L2, AURKAIP1, BCL2L1, BHLHA15, BST2, CA6, CALR, CAPN2, CARNS1, CASP1, CAV1, CCDC136, CCL17, CCND2, CCR2, CD27, CD36, CD59, CD70, CDKN2A, CDKN2B, CDR2, CETN2, CH25H, CHCHD10, CHPF, CHST15, CISH, CMTM8, CRLF2, CYCS, DEPP1, DGCR6L, DHRS9, DNAJB5, DNAJB9, DNAJC3, DOK4, DUSP1, DYRK1B, E4F1, EGR1, ELFN1, ENAM, ENPP2, ERLEC1, FAM120AOS, FAS, FKBP2, GAB1, GAS6, GAS7, GMPPB, GNAQ, GOT1, GSTP1, GUCY1A1, GZMB, H1-0, H2AJ, H2BC11, HAPLN3, HDAC7, HERPUD1, HLX, HRH1, HSPA1A, HSPA1B, HSPA5, HYOU1, IFI27L2, IFI44L, IFITM1, IFITM2, IFNAR2, IGF2, IGL, IGLL1, IL15, IL2RA, IL7R, ISG15, ITM2C, JAK2, JCHAIN, KDELR2, KIFC1, KLHL17, KLHL9, KREMEN2, KSR1, LGALS3BP, LRRC23, LST1, MAL, MAN1A1, MANF, MAP1A, MDFIC, MEGF6, MGAT3, MME, MRPL24, MRPL36, MRPL40, MSC, MYDGF, MYO1B, MZB1, N4BP2, NANS, NDFIP2, NECAB3, NET1, NINJ1, NOC4L, NOD2, NPTX1, NT5DC2, NYNRIN, OXER1, P4HB, PAQR4, PDCD1LG2, PDIA4, PDXK, PEBP1, PHLDA3, PIM1, PIM2, PLSCR1, PLXNB2, POLR3D, PPCDC, PPIB, PPP2R3B, PRDX4, PREB, PRR5L, PSAT1, PTP4A3, PYCR1, RABAC1, RAG1, RAG2, RAPGEF3, RASD1, RCBTB2, RGS16, RIDA, RWDD2A, SAV1, SCAMP2, SCCPDH, SCN3A, SDC1, SDF2L1, SEC61A1, SELENOK, SELENOM, SERPINF1, SLAIN1, SLC25A23, SLC29A2, SLC35C1, SLC35F2, SLC38A5, SLC7A5, SLFN12L, SMIM3, SMIM30, SMKR1, SNTA1, SOCS1, SOCS2, SOCS3, SOWAHD, SPAG4, SPCS1, SPCS2, SSH3, SSR3, SSR4, STT3A, SUSD3, TCL1B, TENT5C, THEMIS2, TIGD6, TLR2, TMCC2, TMED2, TMEM187, TMEM217, TMEM273, TMEM81, TNFRSF17, TOX, TP73, TRAT1, TRIB1, TSC22D1, TXNDC11, TXNDC5, VDR, VSIR, WFS1, XBP1, ZMYND11
